Paper: PMC2745239
Gene lists read by software from the paper's tables and supplementary files (Rummagene). Names were converted to human gene symbols, whatever the organism studied; row order is not kept.

Column: v1.xml-Table_2-Unnamed_1
Genes (23): BIRC7 CANX CNOT6 FLT4 GID8 HNRNPH1 LTC4S MAPK9 MGAT1 MYC NAMPT PRPF6 RACK1 RESF1 RGS19 RNF130 RTEL1 RUFY1 SOX18 SQSTM1 TBC1D9B TNFRSF6B TPD52L2
